Paper: PMC11217267
Gene lists read by software from the paper's tables and supplementary files (Rummagene). Names were converted to human gene symbols, whatever the organism studied; row order is not kept.

Column: 41598_2024_65778_MOESM1_ESM.docx-2-Supplemental_Table_3_List_of_contra-regulated_genes_between_the_comparisons_NK_vs_LPS_and_LPS_vs_LPS_RNH1
Genes (60): ACSL1, ACTB, ADA, ADGRE1, ALCAM, ANKRD26, ANKRD36B, CASP5, CCL23, CD40, CFLAR, CHI3L1, CLEC4D, CLEC4E, COXFA4L3, CPM, CXCL16, CXCL9, DICER1, DRAM1, EBI3, EMILIN2, ERBIN, FFAR2, FPR1, FPR2, FTH1, GBP1, GBP5, GNB4, GZMB, HAMP, HCK, HMOX1, IER3, KCNJ2, LILRA5, LILRB1, LILRB2, LIMK2, LITAF, LY9, LYN, MAFB, MARCKS, MMP14, MT1E, NFE2L2, P2RY6, PITPNA, POU2F2, PSTPIP2, RGL1, RGS2, S100A9, SLC43A2, SUCNR1, SUSD6, TCF7, VASP

Column: 41598_2024_65778_MOESM1_ESM.docx-2-Supplemental_Table_3_List_of_contra-regulated_genes_between_the_comparisons_NK_vs_LPS_and_LPS_vs_LPS_RNH1_1; 41598_2024_65778_MOESM2_ESM.xlsx-Figure_4A-Unnamed_5
Genes (61): ACSL1, ACTB, ADA, ADGRE1, ALCAM, ANKRD26, ANKRD36B, CASP5, CCL23, CD40, CFLAR, CHI3L1, CLEC4D, CLEC4E, COXFA4L3, CPM, CXCL16, CXCL9, DICER1, DRAM1, EBI3, EMILIN2, ERBIN, FFAR2, FPR1, FPR2, FTH1, GBP1, GBP5, GNB4, GZMB, HAMP, HCK, HMOX1, IER3, KCNJ2, LCP1, LILRA5, LILRB1, LILRB2, LIMK2, LITAF, LY9, LYN, MAFB, MARCKS, MMP14, MT1E, NFE2L2, P2RY6, PITPNA, POU2F2, PSTPIP2, RGL1, RGS2, S100A9, SLC43A2, SUCNR1, SUSD6, TCF7, VASP

Column: 41598_2024_65778_MOESM1_ESM.docx-3-Supplemental_Table_4_List_of_differentially_expressed_genes_annotated_to_specific_pathways_according_to_KEGG_enrichment_analysis
Genes (15): ACSL1, CCL23, CXCL16, CXCL9, FTH1, GNB4, HCK, HMOX1, LILRA5, LILRB1, LILRB2, LIMK2, LYN, MARCKS, VASP

Column: 41598_2024_65778_MOESM1_ESM.docx-4-Unnamed_0
Genes (8): ACSL1, CASP5, FTH1, GBP1, GBP5, GSDMD, HAMP, HMOX1

Column: 41598_2024_65778_MOESM2_ESM.xlsx-Figure_4A-Unnamed_1
Genes (1454): AAK1, AAMP, ABCC10, ABCC5, ABCD3, ABHD10, ABHD11, ABHD12, ABHD15, ABHD17A, ABHD2, ABHD6, ABHD8, ABI3, ABLIM1, ACADS, ACP5, ACSS1, ADAM15, ADAM28, ADAMTSL4, ADAP2, ADCY7, ADGRG1, ADGRG5, ADH5, ADI1, ADNP, ADORA3, ADRB2, AGMAT, AGO1, AGO4, AGPAT1, AGPAT2, AHNAK, AHR, AHRR, AIP, AKAP1, AKAP9, AKNA, AKR7A2, ALAD, ALDH3A2, ALDH3B1, ALG1, ALKBH5, ALOX5, AMDHD2, AMIGO1, AMMECR1, AMPD2, ANAPC5, ANG, ANK1, ANKH, ANKRA2, ANKRD11, ANKRD13A, ANKRD13D, ANKRD36C, ANKRD39, ANKRD42, ANKRD46, ANKRD50, ANKRD55, ANKZF1, ANO8, ANP32A, ANP32B, ANXA11, AP1S2, AP2A1, AP2M1, AP2S1, APAF1, APBB1, APBB1IP, APEH, APH1B, APMAP, APOL4, APOLD1, AQP3, ARHGAP1, ARHGAP17, ARHGAP18, ARHGAP19, ARHGAP30, ARHGAP35, ARHGAP45, ARHGAP9, ARHGDIB, ARHGEF18, ARHGEF40, ARHGEF6, ARID1A, ARID1B, ARID4A, ARL11, ARL2BP, ARL3, ARL5A, ARL6IP5, ARNT, ARPIN, ARRB1, ARRB2, ARRDC2, ASAH1, ASB1, ASGR1, ASGR2, ASRGL1, ATG16L2, ATG2A, ATG4C, ATG9B, ATM, ATP11A, ATP5IF1, ATP6AP2, ATP6V0A1, ATP6V0C, ATP6V0E2, ATP6V1A, ATP8B4, ATPAF2, ATXN2, AUTS2, AVPI1, AXIN2, B4GAT1, BBC3, BCAS4, BCKDHA, BCL11B, BCL7A, BCL7C, BCL9L, BHLHE41, BICD2, BIN1, BIN2, BLTP2, BMF, BNIP3L, BORCS6, BRAT1, BRCA1, BRD3, BRI3, BRI3BP, BRWD1, BST1, BTBD2, BTN2A2, C11orf21, C14orf132, C16orf54, C19orf38, C1RL, C1orf162, C1orf35, C2CD2, C2CD2L, C2orf68, C5AR1, C5AR2, C9orf78, CA5B, CABIN1, CACNA1I, CACNA2D3, CACUL1, CACYBP, CALCOCO1, CALHM2, CALM2, CALML4, CAMK1, CAMK1D, CAMK2G, CAMKMT, CAPN1, CAPN12, CARD9, CARHSP1, CASP8AP2, CASS4, CAT, CATSPER1, CBFA2T3, CBL, CBX8, CC2D1A, CCDC112, CCDC134, CCDC170, CCDC28A, CCDC6, CCDC69, CCNDBP1, CCNG2, CCNY, CCPG1, CCR2, CCR3, CD101, CD14, CD160, CD180, CD1C, CD1D, CD1E, CD244, CD27, CD300A, CD300C, CD300LB, CD300LF, CD302, CD33, CD36, CD37, CD3G, CD4, CD40LG, CD5, CD52, CD79B, CDA, CDC14B, CDC25B, CDC40, CDIPT, CDK13, CDK19, CDK2AP1, CDK2AP2, CDK5, CDK5R1, CDKN1B, CDKN1C, CDKN2C, CEBPA, CELF2, CENPK, CENPX, CEP120, CEP250, CEP68, CEP78, CEP85L, CEP89, CEP97, CERK, CERS2, CETN3, CFAP298-TCP10L, CFP, CHCHD10, CHLSN, CHPT1, CHST13, CIAO2A, CIDEB, CIITA, CKAP2, CKLF, CLC, CLCN7, CLEC10A, CLEC4A, CLHC1, CLMB, CLMN, CLPP, CMIP, CMTM3, CNNM3, CNOT6, CNOT6L, CNPPD1, CNPY3, CNPY4, COG8, COL23A1, COLGALT1, COMMD3, COMMD9, COQ8A, COQ9, CORO1A, CORO1B, CORO1C, CORO2A, COTL1, COX14, CPPED1, CRTAM, CRTAP, CRYBG3, CRYL1, CSF1R, CSRP1, CTCF, CTDNEP1, CTDSP1, CTDSP2, CTSD, CTSH, CUEDC1, CX3CR1, CXCR2, CXCR4, CYB561D1, CYB561D2, CYB5R1, CYBB, CYP1B1, CYP27A1, CYP2S1, CYSLTR1, DAAM1, DAGLB, DBNDD2, DBP, DCAF12, DCAF15, DCANP1, DCLRE1B, DCP2, DDX46, DEDD2, DEF6, DELE1, DENND1C, DERL3, DFFB, DGKD, DGKZ, DHRS1, DHRS3, DHRS4L2, DHRS9, DHX29, DHX57, DIAPH1, DIPK2A, DIS3L, DLG4, DNAJB2, DNAJC17, DNASE2, DNMT1, DOCK1, DOCK11, DOCK8, DOK1, DOK2, DOK3, DPEP2, DPYSL2, DRAM2, DRC2, DSC2, DSN1, DUS2, DUSP23, DUSP28, DUSP7, DYSF, ECH1, ECHS1, ECI2, EDEM3, EEA1, EEIG1, EEPD1, EFNA3, EHMT2, EID1, EIF2AK4, EIF4EBP1, EIF4EBP2, ENC1, ENTPD1, EPB41, EPHA4, EPHB3, EPPK1, EPS8, ERBB3, ERCC5, ERMP1, ERP27, ESRRA, ESYT1, EVI2A, EVI2B, EVI5, F11R, F13A1, FADS1, FADS2, FAM111B, FAM117B, FAM120A, FAM20C, FAM217B, FAM219A, FAM24B, FAM43A, FAM53B, FAM78A, FAM89B, FAM8A1, FAR1, FBP1, FBXL16, FBXL20, FBXL5, FCER1A, FCGR2B, FCGR2C, FCGR3A, FCHO1, FCMR, FCN1, FCRL6, FCRLB, FDFT1, FGD3, FGD4, FGF9, FGFBP2, FGL2, FHAD1, FHOD1, FITM2, FKBP1A, FLOT2, FMC1, FOS, FOXJ2, FOXN3, FOXO4, FOXRED2, FPGT, FPR3, FRAT1, FRAT2, FUCA1, FYB1, FYN, FZD1, FZD2, GAB3, GABARAP, GAL3ST4, GALK1, GALK2, GAPT, GAS2L1, GASK1B, GATAD2B, GATD3, GBA1, GCHFR, GDE1, GDF11, GDPD3, GDPD5, GFRA2, GGA2, GGTA1, GIPC1, GIT1, GIT2, GLB1L, GLCCI1, GLG1, GLMP, GLRX5, GLT1D1, GLTP, GMCL1, GNA11, GNAI2, GNAQ, GOLIM4, GPAT3, GPATCH11, GPBAR1, GPD1L, GPR146, GPR162, GPR34, GPR68, GPR82, GPS1, GPX1, GRAMD4, GRAP, GRAP2, GRIN3A, GRK2, GRK3, GRK6, GRN, GSR, GTF2I, GVQW3, H1-10, HABP4, HACD4, HAGH, HDAC1, HDAC11, HDAC3, HDAC5, HDAC7, HDGFL2, HEATR5A, HEATR5B, HEBP1, HERC2, HEXB, HEXIM1, HHEX, HIBCH, HKDC1, HLA-DMB, HMG20B, HMGB2, HMGN2, HNRNPUL1, HOMER3, HOOK3, HPCAL1, HPCAL4, HPS3, HRK, HS2ST1, HSD17B11, HSF2, HSPA6, HSPBAP1, HVCN1, HYAL2, ICOSLG, ID3, IDH1, IFFO1, IGFLR1, IGSF10, IL13RA1, IL16, IL17RA, IL18BP, IL1R2, IL27RA, ILRUN, IMP3, IMPDH1, ING1, ING4, INKA2, INPP4A, INPP5D, INPPL1, INSR, IPO9, IQSEC2, IRAG2, IRF2BP2, IRF3, IRS2, ITGAL, ITGAM, ITGB2, ITGB7, ITM2A, ITPKB, IVD, JADE1, JAML, JMJD8, JMY, JPT1, KANTR, KAT14, KAT6B, KATNB1, KBTBD7, KCNAB2, KCNE3, KCNJ10, KCNJ3, KCNK6, KCNQ1, KCTD7, KDELR1, KDM1B, KDM2B, KDM3A, KDM4B, KIAA0513, KIAA0930, KIAA2013, KIF13A, KIF21B, KLF13, KLF2, KLF3, KLHDC2, KLHDC3, KLHL21, KLHL22, KLHL24, KLHL42, KLHL8, KLRG1, KLRK1, KMT2C, KNSTRN, LAGE3, LAMTOR1, LAPTM5, LARP1, LASP1, LAT, LBH, LBR, LCK, LCN10, LCORL, LDLRAP1, LEPROTL1, LFNG, LGALS2, LIMD2, LIME1, LIMK1, LIPT2, LIX1L, LMAN2L, LMBRD1, LNPK, LPAR5, LPAR6, LPCAT2, LRFN1, LRP1, LRPAP1, LRRC58, LRRC8A, LRRC8C, LRRC8D, LRRK1, LRRK2, LRRN3, LSM10, LSM4, LSP1, LST1, LTA4H, LTB4R, LUC7L3, LYAR, LYL1, MACROH2A1, MAD1L1, MADD, MAF1, MAGEF1, MAN2A1, MAP2K7, MAP3K1, MAP3K2, MAP3K3, MAP7D1, MAPK14, MAPK3, MAPKAP1, MAPKAPK3, MAPRE2, MARCHF1, MARF1, MARVELD1, MAST3, MAVS, MAZ, MBD4, MBLAC2, MBNL2, MBOAT2, MBOAT7, MBP, MCM5, MDM4, MEA1, MEAF6, MEF2C, MEF2D, MEGF9, MEN1, MFNG, MFSD1, MFSD12, MGAT4A, MGAT5, MGME1, MGST2, MID1IP1, MIF4GD, MIMS2, MIS18BP1, MKI67, MKNK2, MLXIP, MMACHC, MMS22L, MNDA, MNT, MOB3A, MORN3, MOSMO, MPEG1, MPHOSPH9, MPP7, MPPE1, MPST, MPZL2, MPZL3, MRC1, MRE11, MRI1, MRPL34, MRPS26, MRPS34, MRTFA, MS4A6A, MSH2, MSR1, MTA2, MTCL2, MTHFR, MXD4, MXI1, MYADM, MYCL, MYO18A, MYO1F, MYO5A, NAA38, NAAA, NAALADL1, NACC2, NAGA, NAGK, NAGLU, NAGPA, NAIP, NAPEPLD, NATD1, NBPF1, NBPF14, NBPF3, NBR1, NCAPD2, NCBP1, NCEH1, NCF4, NCKAP1L, NCKAP5L, NCOA7, NCOR1, NCOR2, NDRG2, NDST1, NDUFA12, NDUFB10, NFAM1, NFATC3, NFE2, NFIA, NFIC, NFXL1, NHEJ1, NHERF1, NHS, NIN, NIPAL3, NIPSNAP2, NLRC3, NLRC4, NLRP1, NLRP12, NME3, NMT2, NMUR1, NOG, NOTCH2, NPHP3, NPL, NPRL2, NPTXR, NRROS, NSD2, NSG1, NTHL1, NUAK2, NUDT16, NUDT16L1, NUDT17, NUDT3, NUDT4, NUDT4B, NUMA1, NUP214, NUP43, NXPE3, OAF, OAZ2, OCEL1, OGG1, OLFM1, OLFML2B, OPHN1, OPRL1, OR4D1, ORAI3, OSBPL11, OSBPL5, OSBPL8, OTULINL, OXA1L, OXER1, OXR1, P2RX1, P2RY13, P2RY8, P3H1, PACS1, PACSIN1, PACSIN2, PAFAH2, PAGR1, PAIP2B, PAK1, PALD1, PAQR8, PARD6A, PARS2, PARVG, PASK, PBX3, PBXIP1, PCDH1, PCM1, PCTP, PCYOX1, PCYOX1L, PDE7A, PDGFC, PDK4, PDLIM2, PDP1, PDS5B, PDXP, PEAK3, PECAM1, PELI3, PER1, PFKFB4, PGGT1B, PGM2L1, PGP, PGPEP1, PHETA1, PHF12, PHF20, PHF23, PHF3, PHKB, PHKG2, PID1, PIGM, PIGS, PIK3C2A, PIK3CB, PIK3IP1, PIK3R1, PIK3R2, PINK1, PIP4K2B, PIP4P2, PITPNM1, PKD1, PLA2G15, PLBD1, PLCB2, PLCB3, PLCD1, PLD3, PLEC, PLEKHF1, PLEKHG3, PLEKHM1, PLIN2, PLOD1, PLPBP, PLPP6, PLPPR2, PLXDC2, PLXNB2, PNPLA6, POFUT3, POFUT4, POLB, POLE, POLG2, POLR2E, POLR2G, POLR3K, POMK, PPARGC1B, PPFIBP2, PPIP5K2, PPM1F, PPM1L, PPM1M, PPP1CA, PPP1R3E, PPP1R9B, PPP2R5D, PPP2R5E, PPT1, PRADC1, PRAG1, PRAM1, PRCP, PREPL, PRICKLE3, PRIM1, PRKACA, PRKAR2A, PRKCB, PRPF38B, PRPSAP2, PRR11, PRR12, PRRC2B, PRUNE1, PRXL2B, PSD4, PSIP1, PTCH1, PTDSS1, PTER, PTGDR, PTGER3, PTGES2, PTGR3, PTGS1, PTPA, PTPN18, PTPN22, PTPN6, PURA, PXMP4, PXN, PYCARD, PYGB, PYGL, PYGO2, QARS1, QSER1, RAB11B, RAB11FIP1, RAB11FIP4, RAB32, RAB34, RAB37, RAB3D, RABL6, RAI1, RALBP1, RALGAPA2, RANGRF, RAP1A, RAP1GAP2, RAP1GDS1, RAP2A, RASA4, RASA4B, RASAL1, RASGEF1A, RASGRP2, RASGRP4, RASSF1, RASSF2, RASSF3, RBL1, RBL2, RBM38, RBM41, RBP7, RCAN3, RCBTB2, RCC2, RCOR3, RCSD1, RDH11, REEP4, REPIN1, RETREG2, RETREG3, RETSAT, RFLNB, RFNG, RFX1, RGCC, RGL2, RGS12, RGS14, RGS19, RHOBTB2, RIN1, RINL, RIPOR1, RITA1, RMND5A, RNASE4, RNASE6, RNF113A, RNF125, RNF130, RNF135, RNF166, RNF187, RNF44, RNF5, RNPEP, RNPEPL1, ROGDI, RPAP2, RPP25, RPRD2, RPS6KA1, RPS6KA4, RPUSD3, RRAS, RREB1, RRM1, RSPH3, RTL5, RTN1, RTN4R, RXRA, S100A4, S100Z, S1PR1, S1PR4, S1PR5, SAC3D1, SAMD1, SAMD3, SAMM50, SAP30, SCAMP2, SCAMP5, SCAP, SCARB1, SCIMP, SCN3A, SCNM1, SCRIB, SCRN1, SDC3, SELPLG, SEMA4C, SEPTIN9, SERINC5, SERPINF1, SERPINF2, SERTAD2, SESN3, SETD7, SFXN3, SGCE, SGK1, SH2D3C, SH3BGRL3, SH3BP1, SH3BP5L, SH3KBP1, SH3TC1, SHPK, SHPRH, SHROOM1, SHTN1, SIGIRR, SIGLEC7, SIGMAR1, SIK3, SIPA1, SIRPB1, SIRPB2, SIRPG, SIRT2, SIRT5, SIT1, SKI, SLAMF8, SLC12A4, SLC12A6, SLC12A9, SLC1A5, SLC20A1, SLC23A2, SLC25A11, SLC25A36, SLC25A40, SLC25A42, SLC27A1, SLC27A3, SLC29A3, SLC2A1, SLC2A4RG, SLC35A1, SLC35B4, SLC35D1, SLC35E2B, SLC37A2, SLC38A1, SLC38A12, SLC39A11, SLC43A1, SLC45A3, SLC46A1, SLC46A2, SLC46A3, SLC49A4, SLC4A4, SLC5A3, SLC60A2, SLC66A3, SLC7A8, SLC9A1, SLC9A6, SLCO2B1, SLITRK4, SLX1A, SMARCA2, SMARCA4, SMARCC2, SMC4, SMIM14, SMIM7, SMPD1, SNAI3, SNAP23, SNAPC2, SNPH, SNRK, SNTB2, SNX15, SNX18, SNX29, SNX30, SORL1, SORT1, SOWAHC, SOWAHD, SPAST, SPATA33, SPEN, SPG21, SPHK2, SPINT1, SPIRE2, SPN, SPON2, SPOP, SPOPL, SPOUT1, SPR, SPRED1, SPSB3, SPTBN1, SPTSSA, SQSTM1, SRPK2, SRSF8, SSBP3, SSH3, ST6GALNAC4, STARD9, STAU2, STEAP4, STIM1, STK11, STK38, STK38L, STMN3, STRBP, STRN, STX10, STX7, SUFU, SULF2, SULT1A1, SULT1A3, SUMF1, SUMO3, SUN2, SURF6, SYAP1, SYK, SYT11, TAB1, TACC1, TADA3, TAF1, TAF4, TANGO2, TAOK3, TBC1D10C, TBC1D14, TBC1D24, TBL1X, TBL1XR1, TBXAS1, TCEAL1, TCEAL8, TCF20, TCF3, TCHP, TCL1A, TCP11L2, TECPR1, TES, TEX2, TFAP4, TFCP2, TFEB, TGFBI, TGFBR1, TGFBR2, TGFBR3, TGOLN2, THAP11, THAP8, THEM4, THEM6, THOC3, THRA, THYN1, TIGD3, TIMM21, TIMP2, TIPE1, TIPE2, TK2, TKT, TLE2, TLK1, TLR5, TM6SF1, TM7SF3, TMC6, TMC8, TMED8, TMEM107, TMEM134, TMEM14C, TMEM150A, TMEM154, TMEM164, TMEM169, TMEM170B, TMEM176A, TMEM176B, TMEM204, TMEM223, TMEM236, TMEM245, TMEM39B, TMEM45B, TMEM51, TMEM52B, TMEM71, TMEM80, TMEM86A, TMEM9, TMT1A, TMX4, TNFRSF11A, TNFSF12, TNFSF13, TOB1, TOB2, TOR2A, TP53I13, TPCN1, TPP2, TPRG1L, TRABD, TRABD2A, TRAF3IP3, TRAF5, TREM2, TRERF1, TRIM52, TRIM65, TRIM8, TRIOBP, TRIQK, TRPT1, TSC22D3, TSC22D4, TSEN34, TSEN54, TSHZ1, TSLIG3C, TSNAX, TSPAN4, TSPO, TSPYL4, TST, TTC16, TTC22, TTC3, TTC7A, TTC9, TTC9C, TTYH3, TUBA1A, TUBA4A, TUBGCP3, TUBGCP4, TWF2, TXN2, TXNDC12, TXNIP, TYK2, UACA, UAP1L1, UBAC1, UBASH3A, UBE2G1, UBE4B, UBL4A, UBL7, UBN1, UBTF, UBXN6, UCP2, ULK1, UNC119, UNC13D, UNKL, UPF3A, USP20, USP5, VAMP2, VAMP8, VASH1, VAT1, VCAN, VCL, VGLL4, VIPR1, VPREB3, VPS26B, VPS35, VPS45, VSIG1, VSIG10, VSIG4, VSIR, VWA8, WAS, WASHC2C, WBP1L, WDFY2, WDR37, WDR7, WDR81, WIPI2, WNT7A, XPO7, XPOT, XXYLT1, XYLT1, XYLT2, YPEL2, YPEL3, YPEL4, YWHAH, ZBED1, ZBED11, ZBTB16, ZBTB18, ZBTB25, ZBTB4, ZBTB46, ZBTB7A, ZDHHC24, ZDHHC7, ZER1, ZFHX3, ZFP36L2, ZKSCAN4, ZMAT3, ZMAT5, ZMYM3, ZMYND8, ZNF106, ZNF217, ZNF219, ZNF248, ZNF280D, ZNF318, ZNF331, ZNF362, ZNF385A, ZNF395, ZNF398, ZNF428, ZNF467, ZNF48, ZNF510, ZNF511, ZNF512, ZNF581, ZNF609, ZNF616, ZNF641, ZNF652, ZNF683, ZNF703, ZNF74, ZNF792, ZNF831, ZNHIT1, ZSCAN30, ZSWIM7, ZYG11B, ZYX

Column: 41598_2024_65778_MOESM2_ESM.xlsx-Figure_4A-Unnamed_2
Genes (10): AP1AR, CD109, CXCL5, DUSP6, MAP3K20, MMP9, PHLDA1, RALGAPA1, SAFB2, SMOX

Column: 41598_2024_65778_MOESM2_ESM.xlsx-Figure_4A-Unnamed_3
Genes (13): DBNL, EFHD2, FCER1G, GATA2, LSM6, NCF1, PEA15, RSL1D1, SLC30A1, TBX2, TIFAB, TLR8, TYMP

Column: 41598_2024_65778_MOESM2_ESM.xlsx-Figure_4A-Unnamed_4
Genes (17): ANXA1, BAALC, CCL3, CCL3L1, CREG1, CTSL, CXCL2, CXCL3, CXCL8, ETS2, F3, IL1R1, JARID2, MPZL1, PDE4DIP, SERPINB2, SLC7A11
